Paper: PMC12609652
Gene lists read by software from the paper's tables and supplementary files (Rummagene). Names were converted to human gene symbols, whatever the organism studied; row order is not kept.

Column: cancers-17-03471.nxml-Table_2-Target
Genes (9): CCR10, CD19, CD38, GPRC5D, LY9, MUC1, NCAM1, SDC1, TNFRSF13B
